Paper: PMC3706477
Source: Rummagene, which extracts columns of genes from supplementary tables. Genes are given as human symbols even where the study used another organism, and not in the table's order.

Column: pone.0068204.pdf-0-Unnamed_0
Genes (6): CYP3A4 FSCN1 MXI1 POT1 PTEN TP53
